Paper: PMC10980928
Source: Rummagene, which extracts columns of genes from supplementary tables. Genes are given as human symbols even where the study used another organism, and not in the table's order.

Column: CAM4-13-e7115-s002.docx-0-Gene
Genes (30): BRCA2, NTRK2, PDGFRA, ATR, PMS2, BRAF, ALK, NRAS, AKT1, PBRM1, PIK3R1, PDGFB, NTRK1, NTRK3, POLD1, ARID1A, PIK3CA, PDGFA, MUSK, CDKN2A, DDB2, APC, CSF1R, ATM, PALB2, ARID1B, PDGFRB, BRCA1, AKT2, AXL

Column: CAM4-13-e7115-s002.docx-0-Gene_1
Genes (30): RAD51D, SDHAF2, FLT3, FGFR1, ROS1, FGFR3, FGFR4, FLT4, EZH2, SDHB, EGFR, DDR2, IDH1, POLE, RAF1, PTEN, RAD51C, ERBB2, FLT1, ROR2, RET, FGFR2, PTCH1, HRAS, RYK, RB1, RPTOR, ERBB4, DDR1, ROR1

Column: CAM4-13-e7115-s002.docx-0-Gene_2
Genes (30): KRAS, MDM2, TIE1, MET, VHL, MLH1, MST1R, SDHC, TSC2, TEK, MSH6, MERTK, MAP2K1, IGF1R, SMARCB1, KDR, TYRO3, KIT, TSC1, SMARCA2, MSH2, SDHD, SRC, STK11, TP53, SMARCA4, MTOR, IDH2, SMO, JAK3
